Source: Rummagene, which extracts columns of genes from supplementary tables. Genes are given as human symbols even where the study used another organism, and not in the table's order.

Genes (10): ACTC1, CCDC80, CDKN1A, GAPDH, HYPK, IGF2, MRPL41, MYH8, PCK2, PFDN6
Column: 12863_2024_Article_1235.nxml-Table_1-Gene

Genes (9): ACTC1, CCDC80, CDKN1A, HYPK, IGF2, MRPL41, MYH8, PCK2, PFDN6
Column: 12863_2024_1235_MOESM1_ESM.xlsx-Primer_Sequences-Primer_Name

Genes (135): ACTC1, ADAM22, ADAMTS19, ALDH2, APOC2, ARHGAP30, ARHGAP36, ASB14, ASB4, ASL, BHLHE40, BPGM, CADM2, CCDC112, CCDC80, CD3E, CD6, CD74, CDKN1A, CEMIP2, CHAC1, CHAD, CHGA, CHRDL2, CHST11, CIB2, CLCF1, CLIC2, CLMN, CMBL, CNR1, CNTNAP2, CPEB2, CREG2, CRLF1, CRTAC1, CSRP3, CTSW, CXCL10, CYFIP2, DACT2, DIAPH3, DNAJA4, DOCK2, EPHB1, EVI2B, FBXL22, FCMR, FYB1, GADD45G, GGT5, GIMAP6, GNLY, GYG2, HMMR, HOXD1, HYPK, IGF2, IKZF1, IL2RG, IL7R, INHA, ITGA4, ITGB2, KCNE5, LCP1, LINGO1, LRRC20, MAOB, MB, MID1IP1, MRPL41, MXRA5, MYH8, MYOM3, NCF2, NDNF, NOS1, NOX4, NOX5, NT5C1A, NTN4, PCK2, PDE8A, PELI3, PFDN6, PGM2L1, PGR, PHGDH, PLD4, PM20D2, PNMT, PPDPFL, PPP1R3D, PRF1, PRSS33, PSAT1, PTPRC, PTPRJ, QPCT, RAC2, RAET1E, RASAL3, RCAN3, RERGL, RGS14, RGS5, RNF128, SASH3, SCN4B, SEMA4A, SLA, SLC38A4, SLC47A1, SLC4A4, SNX24, SPN, SPTLC3, SSC4D, STRADB, SUSD3, TENT5C, TMEM256, TMEM40, TMEM59L, TMOD2, TNNT2, TOP2A, TRAF5, UBE2C, UFSP1, UNC93A, XCR1, XDH, ZNF385A
Column: 12863_2024_1235_MOESM1_ESM.xlsx-Venn-191-gene_name

Paper: PMC11162047
